Paper: PMC11212180
Gene lists read by software from the paper's tables and supplementary files (Rummagene). Names were converted to human gene symbols, whatever the organism studied; row order is not kept.

Column: 12909_2024_Article_5678.nxml-Table_3-Item
Genes (9): KRT1 KRT10 KRT14 KRT15 KRT3 KRT4 KRT5 KRT7 KRT9
